Paper: PMC12738307
Gene lists read by software from the paper's tables and supplementary files (Rummagene). Names were converted to human gene symbols, whatever the organism studied; row order is not kept.

Column: DataSheet2.csv--Unnamed_0
Genes (23): LRRC1 LRRC23 LRRC27 LRRC34 LRRC3B LRRC4 LRRC40 LRRC47 LRRC56 LRRC58 LRRC61 LRRC8A LRRC8B LRRC9 LRRFIP1 LRRIQ1 LRRN1 LRRN2 LRRN4 LRRN4CL LRRTM2 LRRTM4 PPP1R37
